Gene lists read by software from the paper's tables and supplementary files (Rummagene). Names were converted to human gene symbols, whatever the organism studied; row order is not kept.

Genes (8): CCR5, CNDP1, CXCL8, ICAM1, KCNQ1, NOS3, PPARGC1A, SLC12A3
Column: JDR2023-9053580.nxml--Ensembl
Caption: environmental factors (sex and BMI). The genetic association of the SNPs is summarized in **Table 2**  Shows differences in the odd ratio of the allele distribution among genetic variantsSLC12A3CCR5IL-8MnSODNOS3eNOSCNDP1PPARGC1AKCNQ1ICAM1

Genes (7): CCR5, CNDP1, ICAM1, KCNQ1, NOS3, PPARGC1A, SLC12A3
Column: JDR2023-9053580.nxml--Genes

Paper: PMC10181909
